Paper: PMC9477257
Gene lists read by software from the paper's tables and supplementary files (Rummagene). Names were converted to human gene symbols, whatever the organism studied; row order is not kept.

Column: pone.0273698.s002.txt--Metadata_Gene
Caption: Contains the table with data on nuclei and nucleoli used as input to the IDE to produce Figs 2 and 3.(TXT)  Click here for additional data file
Genes (9): AKAP8, CBX5, NAA10, NPM1, PJA1, RAN, SMC2, TOP1, TOP2A
